Paper: PMC12409172
Source: Rummagene, which extracts columns of genes from supplementary tables. Genes are given as human symbols even where the study used another organism, and not in the table's order.

Column: DataSheet6.pdf-1-IL-2RB
Genes (33): TNF, IL4, TNFSF10, SULT1A1, TNFSF11, NRTN, VEGFA, TSLP, LIF, TNFSF12, SIRT2, OSM, TNFRSF11B, MMP10, CD274, IL33, IL5, TNFRSF9, SLAMF1, IL7, LTA, KITLG, IL6, CCL7, CCL8, TNFSF14, CXCL8, CCL13, CCL2, LIFR, STAMBP, NTF3, TGFA
